Paper: PMC8170137
Gene lists read by software from the paper's tables and supplementary files (Rummagene). Names were converted to human gene symbols, whatever the organism studied; row order is not kept.

Column: fonc-11-683768.nxml--M
Caption: and stemness of osteosarcoma cells (70). The regulatory mechanism of writer is shown in **Table 1**  Roles of m6A regulators in osteosarcomaMETTL3Promote cell proliferation, migration, and invasionPromote osteosarcoma growth, migration, and colony formationTumor suppressorMETTL14Suppress osteosarcoma metastasis and chemoresistanceWTAPALKBH5YTHDF2hnRNPA2/B1ELAVL1
Genes (6): ALKBH5, ELAVL1, METTL14, METTL3, WTAP, YTHDF2
